Source: Rummagene, which extracts columns of genes from supplementary tables. Genes are given as human symbols even where the study used another organism, and not in the table's order.

Genes (19): GK3, KRT6B, PSG7, MYEOV, ANKRD36C, CSMD2, SDC1, C6orf132, ARSH, PRIM2, NR5A2, PABPC4L, SFMBT2, ZDHHC11B, AARS2, KMT2C, NAALAD2, UGT2B4, CCDC47
Column: 12610_2025_256_MOESM1_ESM.docx-1-Gene

Genes (30): RET, SIRPA, CREB3L2, ARHGEF10, USP8, TET2, PTPRB, COL2A1, KMT2D, ROS1, BRCA2, PDE4DIP, KNL1, AFF3, NTRK1, NUTM1, FAT1, PDGFRA, CLTCL1, MAP3K1, RNF43, PTPN13, CRTC1, PER1, GOLGA5, PRDM2, TRIP11, CRNKL1, PTPRD, NSD1
Column: 12610_2025_256_MOESM1_ESM.docx-2-Gene

Paper: PMC11895205
